Paper: PMC8290602
Source: Rummagene, which extracts columns of genes from supplementary tables. Genes are given as human symbols even where the study used another organism, and not in the table's order.

Column: 12885_2021_8478_MOESM1_ESM.xlsx-Sheet1-Symbol
Caption: The mRNA expression data of **1**  Additional file 1
Genes (127): CYBB, CRYAB, CDO1, GCLC, SAT1, NCOA4, ACACA, ABCC1, HMOX1, ACSL1, NECTIN4, TP53, HSF1, CHAC1, ATP5MC3, ENPP2, PRKCA, BID, CS, PTGS2, MAP1LC3B2, PINK1, SOCS1, SLC15A1, AKR1C3, CFTR, PHKG2, PGD, SQLE, NQO1, SLC11A2, ITGA6, ACSL6, TF, SCO2, AIFM2, RB1, VDAC2, MAP1LC3B, CD44, TFRC, ANO6, ELAVL1, FADS2, SLC40A1, AKR1C1, ACSL5, ALOX15, GSS, EMC2, FLT3, BECN1, PCBP2, PRDX6, GOT1, ATG5, LPCAT3, DNM1L, IREB2, ZEB1, FDFT1, MAP1LC3A, SAT2, SLC7A11, PEBP1, SCD, CP, STAT3, FANCD2, MAPK14, ACSL3, SLC1A5, VDAC3, GPX4, PRNP, AKR1C2, CARS1, CISD1, ATG7, FTMT, PIK3CA, ALOX5, CDKN2A, HSPB1, TMBIM4, ACSF2, MAPK1, ATF4, EGLN1, MUC1, HSPA5, MDM2, ACSL4, MT1G, TRAP1, SLC3A2, FTH1, LOX, GCLM, ACO1, CAV1, FH, NFE2L2, MT1A, SLC39A8, GLS2, PCBP1, HMGCR, MTOR, RPL8, G6PD, ALOX12, MAP1LC3C, NFS1, NOX1, STEAP3, FTL, EGFR, CBS, HSBP1, KEAP1, MAP3K5, ITGB4, SLC39A14, CISD2, DPP4, SLC7A5

Column: 12885_2021_Article_8478.nxml--Gene
Caption: A total of **2**  Ten OSCC-prognostic ferroptosis-related genes were identified LASSO regression analysisATG5BIDACO1GOT1AKR1C3GLS2ALOX15SCO2MAP1LC3AMAP3K5
Genes (10): MAP1LC3A, ATG5, ALOX15, SCO2, MAP3K5, BID, GOT1, ACO1, GLS2, AKR1C3
